Source: Rummagene, which extracts columns of genes from supplementary tables. Genes are given as human symbols even where the study used another organism, and not in the table's order.

Genes (18): APP CD40LG IFNA2 IFNG IL10 IL1A IL1B IL2 IL4 IL6 IRF1 IRF7 NONO STAT1 STAT3 TGFB1 TLR3 TNF
Column: ijms-23-01182.nxml--Upstream_Regulator
Caption: regulators of the SARS-CoV-2 disease, from which the top 20 regulators, as shown in **Table 1**  List of the top 20 upstream regulatorsIFNGTNFIL1BImmunoglobulinSTAT1Interferon alphaSTAT3APPIL6IRF1IL10IL2TLR3NONOIL4TGFB1IL1CD40LGIFNA2IFN BetaIRF7

Paper: PMC8835589
